Paper: PMC12223764
Gene lists read by software from the paper's tables and supplementary files (Rummagene). Names were converted to human gene symbols, whatever the organism studied; row order is not kept.

Column: ijbsv21p3949s1.pdf-0-Gene_Stable_ID; ijbsv21p3949s1.pdf-0-Gene_name
Genes (23): ARHGAP30 BRI3BP C3orf70 CBX1 CNN2 CST7 CXCL3 ECHS1 EOGT FITM2 GNB4 GPR157 IL11 MORF4L1 NAP1L5 PBX3 PCBP2 PHTF2 RNF7 SHCBP1 STK26 TMPPE ZMAT3

Column: ijbsv21p3949s1.pdf-1-ENSG00000274290
Genes (28): AP3B1 ARL6IP1 ATL3 BATF3 C2CD5 CASP7 CDC50A CHD3 CNTNAP3C EFHD2 EZR FMO5 GPR180 HTR1D LRP1B MAL2 NDST3 OAS1 PLD6 PODXL PURA RAB34 RAB4B RNF128 TMEM41B TTL UBE3C ZDHHC9

Column: ijbsv21p3949s1.pdf-1-HIST1H2BE
Genes (27): AP3B1 ARL6IP1 ATL3 BATF3 C2CD5 CASP7 CDC50A CHD3 EFHD2 EZR FMO5 GPR180 HTR1D LRP1B MAL2 NDST3 OAS1 PLD6 PODXL PURA RAB34 RAB4B RNF128 TMEM41B TTL UBE3C ZDHHC9

Column: ijbsv21p3949s1.pdf-2-ENSG00000164023; ijbsv21p3949s1.pdf-2-SGMS2
Genes (5): CH25H CXCL10 CXCL11 HTRA3 NDRG1

Column: ijbsv21p3949s1.pdf-3-Gene_name
Genes (5): CXCL10 CXCL11 GAPDH OAS1 PODXL
